Paper: PMC5217051
Gene lists read by software from the paper's tables and supplementary files (Rummagene). Names were converted to human gene symbols, whatever the organism studied; row order is not kept.

Column: oncotarget-07-48788.nxml--Transcription_factor
Caption: Agrawal et al. identified STAT**1**  The role of STATs and IRFs in CVDSTAT1STAT2STAT3IRF1IRF8
Genes (5): IRF1 IRF8 STAT1 STAT2 STAT3
